Paper: PMC10121712 (part 37 of 38)
Source: Rummagene, which extracts columns of genes from supplementary tables. Genes are given as human symbols even where the study used another organism, and not in the table's order.

Column: 41467_2023_37437_MOESM18_ESM.xlsx-e_Oligo_geneOverlaps-APOE
Caption: sAD, TREM2, and ADAD groups compared to controls (Supplementary Fig. 5 and Supplementary Datasets **15**)  Supplementary Dataset 15
Genes (23): ART3 ATP2B3 CAV2 CENPA DTX3L DUSP14 ETNPPL FANCE GRID2 JAG2 JUNB LHFPL3 NBPF14 NCKAP5 NPM2 PARS2 PIM1 RBM39 SLC39A1 SLC50A1 TOX2 WIF1 ZDHHC23

Column: 41467_2023_37437_MOESM18_ESM.xlsx-e_Oligo_geneOverlaps-ADADvssAD
Caption: sAD, TREM2, and ADAD groups compared to controls (Supplementary Fig. 5 and Supplementary Datasets **15**)  Supplementary Dataset 15
Genes (1162): A2M ABCB9 ABCF3 ABI3BP ACACA ACACB ACAT2 ACD ACIN1 ACKR4 ACMSD ACSBG2 ACSM3 ACSS2 ACTR1B ACTR3C ACTR5 ADAMTS1 ADAMTS18 ADAMTS7 ADAR ADAT2 ADCK1 ADCY3 ADGRE2 ADGRE3 ADGRG2 ADIPOR1 ADISSP ADPRHL1 ADRA1A AFF2 AFG3L2 AGA AGAP1 AGBL4 AGBL5 AGL AHCYL1 AHI1 AIFM1 AIMP2 AKAP11 AKAP17A AKAP6 AKAP7 AKR1B1 AKT3 ALDH1L1 ALG6 ALKBH7 ALOX12 ANAPC2 ANGPT2 ANKAR ANKMY1 ANKRD2 ANKRD23 ANKRD28 ANKRD36 ANKRD40 ANKUB1 ANO3 ANO4 ANO7 ANP32E ANXA7 AOX1 AP2M1 AP3S2 AP4M1 APC API5 APLF APOBEC2 APOO APPBP2 AQP6 ARF6 ARFGEF3 ARFIP2 ARG2 ARHGAP23 ARHGAP30 ARHGDIA ARHGEF26 ARHGEF38 ARHGEF40 ARL6IP4 ARL6IP6 ARMC3 ARNT ARPP21 ASB14 ASB16 ASB3 ASIC1 ASIC2 ASMTL ASPN ASPNAT ASRGL1 ASXL1 ATAD2 ATAD5 ATG16L2 ATN1 ATP2A1 ATP2C2 ATP5F1B ATP5F1D ATP5MC2 ATP6V1C1 ATP6V1D ATP8B1 ATP8B4 ATRIP AURKAIP1 AVEN AZI2 AZIN2 B3GALNT1 B3GALNT2 B3GALT4 B3GAT3 B3GNT5 B9D1 BAG6 BAIAP2L2 BASP1 BBOF1 BCAP31 BCAR1 BCL2L14 BCL2L2 BCL9 BCORL1 BDP1 BID BMAL2 BNC2 BPNT2 BRMS1 BSG BTG2 C10orf90 C11orf68 C12orf57 C16orf89 C19orf53 C1QTNF7 C1orf56 C2orf72 C3orf49 C4BPA C5orf24 C5orf34 C6orf62 C9orf78 CA1 CA8 CACFD1 CACNA1I CACNA2D3 CADPS2 CALM3 CAMK1 CAPZB CARHSP1 CASKIN1 CBLN2 CBR3 CBY3 CCDC134 CCDC138 CCDC167 CCDC181 CCDC24 CCDC39 CCDC85B CCDC88A CCHCR1 CCNB1IP1 CCNB2 CCND3 CCNJ CCPG1 CD200 CD2AP CD2BP2 CDC14B CDH9 CDK14 CDKL3 CEACAM1 CEMIP CENPB CENPI CENPO CENPP CENPX CEP170B CEP57 CEP72 CERS6 CFAP100 CFAP299 CFL1 CHD5 CHD7 CHGB CHKB CHMP1A CHMP2A CHPF CHRM5 CHRNA4 CHST11 CIB1 CIBAR1 CLDN20 CLIC4 CLK3 CLNK CLOCK CLTC CLTCL1 CLUH CNNM4 CNTN2 CNTN4 COA3 COASY COG1 COG8 COL10A1 COL19A1 COL24A1 COL4A3 COL5A3 COPRS COQ6 COQ8B CORO1C COX6B1 COX7A2 CPB2 CPEB4 CPNE1 CPS1 CPSF1 CREB3 CREBZF CRIP2 CRLF1 CRYBG1 CRYM CSDE1 CSK CSNK1A1 CSTF3 CTNS CTTNBP2 CUX2 CXCL17 CYFIP1 CYP2U1 CYP3A43 CYP3A5 CYP4X1 CYREN DAB1 DALRD3 DAPK2 DAZAP2 DBP DDB2 DDO DDX41 DECR1 DENND1B DEXI DFFA DGKB DHODH DHX33 DIO1 DIPK1C DMAP1 DMRTA2 DMWD DNAAF11 DNAH17 DNAH7 DNAH8 DNAJB2 DNAJC17 DNAJC27 DNAJC6 DNHD1 DOHH DOK6 DPP6 DRC4 DRC9 DTD1 DUSP16 DUSP3 DVL1 DYNC2LI1 DYNLL2 DYSF ECM2 EDA2R EDDM13 EEF2 EIF2B5 EIF3B EIF4A2 EIF5A ELAVL3 ELK3 ELMO3 ELN EMC10 EMID1 ENO4 ENOX2 ENTREP2 EPCIP EPHA6 EPN1 EPS15 ERC2 ERCC6L ERVK3-1 ETS2 EVI2B EXOC5 EXOC6 EXOG EXOSC4 EXOSC6 EYA2 EYS FABP3 FAIM2 FAM107A FAM114A1 FAM153A FAM174C FAM186A FAM20A FAM217A FAM50A FANCA FAU FBLL1 FBXL13 FBXO6 FDPS FEM1A FGF12 FGF13 FGF22 FGGY FILIP1 FILIP1L FKBP8 FKRP FLNC FLVCR1 FMNL3 FN1 FOXM1 FRAS1 FRMD4A FSD2 FSTL1 GABRA1 GAD2 GAL3ST1 GALNT12 GAP43 GAS7 GATAD1 GATM GCNT7 GDAP1L1 GDI1 GDPD1 GDPD3 GFAP GHRL GK5 GLB1L GLIPR1L1 GLIS3 GLMN GLRA1 GLRA2 GLS2 GMPPA GNAO1 GNB2 GNB4 GNE GOLGA8B GPC5 GPCPD1 GPHRB GPR180 GPR22 GPR35 GPRIN1 GPX7 GRIK1 GRIK4 GRINA GRK7 GRM7 GRN GRWD1 GSK3A GUCY1A1 GUK1 GXYLT2 H2AZ1 H2BC21 HAPLN2 HCFC1R1 HCN1 HEATR4 HECTD3 HECW1 HEPN1 HFE HIKESHI HIP1 HIPK1 HLA-DMA HMGCS1 HMGN4 HPCAL4 HRAS HSBP1 HSD17B12 HSD17B13 HSPA6 HSPBP1 HUNK HYAL1 IDH3B IER5 IFFO2 IFIT3 IFNA13 IFNGR2 IGIP IGSF6 IL18 IL7 INAFM1 INF2 INKA2 INO80E INPP4B INSYN2A INTS1 IRAG2 ITGA1 ITGA9 ITGB1BP1 ITPRID1 JADE1 JOSD2 KALRN KATNB1 KATNBL1 KAZN KBTBD12 KBTBD6 KCNAB1 KCNC1 KCNC2 KCNIP4 KCNJ13 KCNK10 KCNQ1 KCTD11 KCTD13 KDM3B KDM8 KHSRP KIAA1328 KIF19 KIF1A KIF24 KIFC2 KLF8 KLHL25 KLHL28 KLHL7 KMT2A KRABD3 KYAT3 L1CAM L2HGDH L3MBTL2 L3MBTL4 LAGE3 LAMB2 LAMB3 LAPTM4B LARP1 LCA5L LCP1 LDLR LENG8 LHPP LIN52 LINGO1 LLGL2 LMX1B LPAR6 LRPPRC LRRC19 LRRC28 LRRC39 LRRC4 LRRC47 LRRC49 LRRC75A LRRC9 LRRN3 LRRTM3 LSR LTAP1 LTBP1 LURAP1 LXN LYG2 LYPLA2 MACF1 MACROD2 MAF1 MAK MAK16 MAL2 MALRD1 MAP1A MAP2 MAP2K1 MAP3K11 MAP3K12 MAP3K9 MAPK11 MAPKAPK5 MARCHF10 MARK1 MBD3 MBOAT7 MCCC2 MCM6 MCRIP1 MCU MDC1 MDFIC2 MEA1 MEAK7 MED13L MED16 MED8 MEIOB MEN1 MEPCE MFSD8 MGLL MGME1 MIEF2 MKRN2OS MLANA MLF2 MLLT10 MLST8 MMACHC MMP24 MMS19 MOB4 MON1A MORN1 MPP2 MPP3 MRFAP1 MRPL18 MRPL28 MRPL34 MRPL55 MRPS2 MRPS21 MRTFB MSH2 MSH3 MSX1 MT-ATP8 MT-ND1 MT-ND2 MT-ND3 MT-ND4L MT-ND6 MT2A MTA3 MTBP MTCH1 MTCP1 MTHFD1 MTHFD2 MVB12B MVK MYBBP1A MYCN MYL6 MYO18A MYO1E N4BP1 NAA60 NACAD NAGPA NBN NCAPH2 NDEL1 NDST1 NEB NEDD9 NEFH NEFL NEK5 NELFE NELL1 NEO1 NET1 NEURL2 NFAT5 NFE2L3 NFS1 NFU1 NHP2 NHSL1 NIBAN3 NIM1K NKAIN3 NKRF NLE1 NLRC4 NMD3 NME9 NMNAT1 NMNAT2 NMNAT3 NNAT NOCT NOP10 NOP58 NOTCH1 NOVA1 NPAS3 NPC1L1 NPDC1 NPHP4 NPIPB3 NPIPB6 NR2C2AP NRG1 NRG4 NRP1 NSD1 NSG1 NSMF NSUN5 NT5C NTAN1 NUBP2 NUDT13 NUDT21 NUF2 NUMB OAZ2 OBSL1 OCA2 OGN OIP5 OLFML2B OMD OPA1 OSBPL10 OSBPL5 OTUD7B OVOL2 OVOL3 OXCT1 P2RY11 P2RY14 P4HA3 P4HB P4HTM PA2G4 PABIR3 PACC1 PCBP2 PCCB PCED1B PCNX3 PCYOX1L PDC PDCD1LG2 PDE12 PDE1C PDE5A PDE6B PDGFRL PDK1 PDK3 PDSS1 PDZD9 PEX1 PEX7 PFKFB2 PFKFB4 PFN1 PFN4 PGAM5 PGK1 PHACTR3 PHETA1 PHIP PHKG1 PHLDB3 PHPT1 PIGB PIGC PIGH PIK3C2A PIP PITPNM1 PKD1 PLAAT3 PLD1 PLD5 PLD6 PLEKHB1 PLEKHB2 PLK3 PLN PLXNB2 PLXNC1 PM20D2 PMVK PNKP PNPLA3 POLE2 POLM POLR1C POLR3G POU6F2 PPARGC1A PPDPF PPFIA3 PPIL6 PPL PPM1H PPP1CC PPP1R14C PPP2CB PPP2R3A PPP4C PQBP1 PRKAA1 PRKCI PRMT6 PRMT8 PRMT9 PROCR PROX1 PRPF19 PRR14 PRR16 PRR36 PRR7 PRRT1 PRSS23 PRSS48 PRXL2C PSMA3 PSMB9 PSMD10 PSMD5 PSTPIP2 PTCH2 PTK6 PTP4A1 PTPN14 PTPN20 PTPN9 PTPRJ PTPRR PTPRT PVALEF PYM1 PZP QRICH1 QTGAL R3HDM4 RAB11A RAB1B RAB39A RAB3A RABL2A RAC1 RAI14 RALGDS RAN RAP1GAP RAPH1 RASD2 RASGRP1 RASGRP3 RASL10A RB1CC1 RBFOX2 RBM42 RBM43 RBM8A RBP1 RBP2 RCAN3 RCL1 RELB RELCH RELL1 REPS2 RETREG1 RFTN1 RGS2 RGS4 RHBDD2 RIC1 RICTOR RIF1 RIMS1 RIN2 RIT2 RMC1 RNF13 RNF167 RNF175 RNF187 RNF208 RNF212 RNF212B RNF214 RNF44 ROBO4 RPA3 RPL19 RPL29 RPL32 RPL4 RPS16 RPS2 RPS25 RPS27A RPS28 RPS3 RPS6 RSPO2 RSRP1 RTL8C RUNDC3B RWDD2B RXRG SALL2 SAMSN1 SANBR SAXO2 SAXO5 SCAF1 SCAND1 SCG5 SCIMP SCN1A SCN9A SCNN1D SCRIB SCUBE3 SDHAF4 SEC14L2 SEC31B SELENON SELENOW SEPTIN10 SERAC1 SERPIND1 SERPINF1 SF3B4 SFXN2 SGCZ SGK1 SGMS2 SH3BP4 SHANK2 SHOC1 SHROOM1 SIN3A SKIL SLC12A1 SLC13A3 SLC14A2 SLC15A4 SLC16A14 SLC22A15 SLC24A5 SLC25A12 SLC25A14 SLC25A16 SLC25A22 SLC25A39 SLC26A5 SLC31A1 SLC35A4 SLC35D2 SLC35G2 SLC38A11 SLC39A6 SLC3A1 SLC46A3 SLC4A10 SLC4A9 SLC51A SLC5A11 SLC5A9 SLC6A8 SLC7A14 SLC7A7 SLC8B1 SLCO1B1 SLFNL1 SLX4 SMC4 SMG1 SMG6 SMIM22 SMYD5 SNAI3 SNED1 SNPH SNRPB SNRPD2 SNRPN SNU13 SNX19 SORCS3 SOX2 SPATA22 SPATA45 SPHKAP SPIN4 SPINDOC SPINK13 SPMIP2 SPNS2 SPOPL SPTB SRCAP SRF SRSF6 ST3GAL4 ST6GALNAC3 STAP2 STARD4 STEAP2 STK11 STK39 STMN2 STRADB STRN STS STX19 STXBP6 SUGCT SULF2 SUMO3 SWSAP1 SYN3 SYNPO SYT2 TAB1 TACR1 TAOK3 TBC1D12 TBKBP1 TCEAL6 TCF7 TCIM TCP11L1 TCTA TDP1 TEK TEKTIP1 TENT5A TESPA1 TET1 TFEB TGFA TGFB1 TGFB3 THAP11 THOP1 TIMM10 TIMM13 TIPE3 TK2 TLE1 TM6SF1 TMA7 TMBIM6 TMEM121 TMEM132B TMEM132D TMEM18 TMEM220 TMEM223 TMEM232 TMEM266 TMEM44 TMEM53 TMEM63B TMEM87A TMEM87B TMEM98 TMPRSS11F TMTC4 TMX4 TOM1L1 TOMM34 TPPP TPRG1 TPRG1L TPRN TRAM1L1 TRIM13 TRIM26 TRIM46 TRIM68 TRIM69 TRIR TRMT1 TRMT10B TRMT61B TRPM1 TSBP1 TSHZ1 TSPAN7 TSPYL5 TSSC4 TST TTC23L TTL TTN TUBA1B TUBB6 TUSC3 TVP23B TXNDC15 TXNRD1 UBALD2 UBASH3B UBB UBC UBE2B UBE2E3 UBE2S UBE2Z UBIAD1 UBQLN2 UBR2 UBTD1 UBXN6 UCK1 UHMK1 UNC5D UNC80 UPF3A UQCR10 UQCRB USHBP1 USP19 USP43 USP54 UST UTP14C VARS2 VASN VAT1 VCL VDAC3 VSNL1 VSTM2B WASHC3 WDR20 WDR24 WDR31 WDR54 WDR6 WDR73 WDR82 WNK1 WSB1 WWC1 WWOX XRCC3 YARS1 YBEY YES1 YJU2B YWHAB YWHAE YWHAG ZC2HC1C ZC3H12B ZC3H6 ZFHX2 ZFYVE19 ZIC4 ZMIZ1 ZNF157 ZNF213 ZNF233 ZNF275 ZNF316 ZNF346 ZNF358 ZNF408 ZNF43 ZNF438 ZNF490 ZNF491 ZNF529 ZNF593 ZNF7 ZNF749 ZNF76 ZNF768 ZNF789 ZNF793 ZNF804B ZNF85 ZNF883 ZNHIT2 ZNRF2 ZP3 ZSCAN30 ZSCAN31

Column: 41467_2023_37437_MOESM18_ESM.xlsx-e_Oligo_geneOverlaps-ADADvsCO
Caption: sAD, TREM2, and ADAD groups compared to controls (Supplementary Fig. 5 and Supplementary Datasets **15**)  Supplementary Dataset 15
Genes (1145): AATF ABCA6 ABHD1 ABL2 ABTB2 ACADS ACAT1 ACOT9 ACP1 ACP6 ACRBP ACSL1 ACTL6A ADA2 ADAM15 ADAMTS4 ADAMTSL3 ADIPOR2 ADRA2B ADSS2 AFG2B AGPAT4 AHCY AHDC1 AKIRIN2 ALDH3A2 ALDH5A1 ALG10 ALG12 ALOX5 AMBRA1 AMDHD2 ANKLE1 ANKRD26 ANKRD46 ANKRD49 ANKRD52 ANO5 AP1M1 AP3B1 AP4E1 APBA3 APBB1 APEH APOLD1 APTX AQR ARB2A ARFGEF1 ARFGEF2 ARFIP1 ARHGAP17 ARHGAP28 ARHGAP31 ARHGAP39 ARHGEF17 ARHGEF33 ARHGEF7 ARID3A ARK2C ARL4A ARL5B ARL9 ARMC1 ARMC8 ARRB2 ASXL2 ATF1 ATG4B ATG9A ATOSA ATOX1 ATP11C ATP23 ATP5PF ATP6V0E1 ATP6V0E2 ATXN1 ATXN7L3B B3GNT9 B4GALT6 BACE1 BBIP1 BBS9 BCAT2 BCDIN3D BCL2 BCL6 BCR BDH2 BIN3 BIRC3 BLNK BLZF1 BMP7 BMPER BMPR1A BMS1 BNIP2 BNIP3 BNIP3L BOD1 BRD7 BRD8 BRIP1 BRPF1 BRSK1 BSN BTN2A1 BTN3A2 C10orf88 C11orf87 C14orf93 C16orf95 C17orf58 C19orf38 C1orf21 C20orf96 C2CD3 C2orf92 C4orf36 C5AR1 C7orf25 CA11 CA2 CAB39L CABYR CACNA1C CACNA1E CACNA2D4 CACNB4 CACNG7 CADM4 CAMK2N1 CAMKMT CAPN1 CAPN7 CASK CCDC102B CCDC125 CCDC126 CCDC136 CCDC137 CCDC174 CCDC183 CCDC3 CCDC6 CCDC71 CCNE1 CCNF CCNG1 CCNI2 CD36 CD44 CD96 CDC26 CDC40 CDC42EP4 CDH4 CDH6 CDIN1 CDK13 CDK9 CDV3 CEBPD CEBPZ CENPC CENPN CENPQ CEP15 CEP295 CEP70 CERK CES5A CETN3 CFAP410 CFAP68 CFAP96 CGREF1 CHCHD5 CHCHD7 CHD1 CHD6 CHEK2 CHPF2 CHRFAM7A CHRNA6 CHST15 CHTF18 CHTF8 CHUK CIAO2B CISD2 CKMT1A CLCN2 CLCN4 CLCN7 CLK2 CLK4 CLN6 CLPB CMPK1 CMTM5 CNIH4 CNOT4 CNTD1 COA5 COG2 COG6 COL18A1 COL25A1 COL6A1 COLGALT1 COMMD1 COMMD2 COMMD4 COMMD5 COPA COPS2 CORO2A CORO2B CPAP CPLANE1 CPNE9 CPXM2 CRAMP1 CRELD1 CRIM1 CRIPT CRNKL1 CRYBG3 CSRNP3 CSTF2T CTBS CTDP1 CTNNA2 CTNNAL1 CTNNB1 CTNNBL1 CTR9 CTSH CTU1 CWC22 CWF19L1 CYB561D1 DAGLA DCAF8 DCLK2 DCUN1D5 DDX21 DDX39A DDX3X DEAF1 DENND1A DEPDC1B DERL1 DESI2 DFFB DHCR24 DHRS1 DHRS4L2 DHX40 DIAPH1 DIP2C DLAT DMTF1 DNAH3 DNAJC21 DNAJC28 DNAJC3 DNAJC8 DNER DPH3 DPYSL4 DRD4 DTYMK DYM DYRK3 E2F5 ECI1 EDA EFCAB10 EFR3B EFTUD2 EGFR EGLN1 EHBP1 EHMT2 EIF4G1 ELAVL1 ELF1 ELFN2 ELK4 ELMOD2 ELOA ENSA ENTR1 ENY2 EPAS1 ERBB2 ERCC6 ERCC6L2 ERLEC1 ESRRG ETAA1 ETFBKMT EXOSC2 EXOSC5 F3 FAAH FAM117A FAM117B FAM120B FAM133A FAM161A FAM171A1 FAM171B FAM185A FAM20C FAM227A FAM43A FAN1 FANCC FANCD2 FANCF FAT1 FAXDC2 FBXL8 FBXO11 FBXO34 FBXO7 FBXW12 FERMT2 FERRY3 FHIP2B FKBP3 FKTN FLNB FNBP1L FOCAD FOXP4 FRAT2 FRMD3 FRS3 FSD1 FSTL3 FTSJ1 FTSJ3 FXYD3 FXYD7 FYTTD1 FZD9 GABRR2 GAK GAL3ST2 GALK2 GALNT1 GALNT3 GBP2 GCDH GCFC2 GDAP1 GDPD5 GFOD1 GFPT1 GFRA2 GGA1 GID8 GIN1 GLIS1 GMFB GMNN GNA13 GNAI3 GNAQ GNGT1 GNL3L GNPDA2 GNPTG GNRH1 GOLGA8M GON7 GPC4 GPD2 GPKOW GPR156 GPR173 GPR19 GPR39 GPR75-ASB3 GRAMD1C GRK5 GTF2A2 GTF2E1 GUF1 GULP1 H2AC6 H2BC11 H4C3 HACD3 HACL1 HACL2 HAPLN4 HBS1L HDAC3 HDHD3 HDLBP HEBP2 HECA HEPACAM HERC5 HESX1 HEY2 HHAT HHIP HIC2 HIGD1C HINT3 HK2 HMBOX1 HMGA1 HNRNPF HOMER2 HOOK2 HPCAL1 HS3ST4 HS6ST1 HSD17B1 HSF2BP HSF5 HSP90B1 HTRA2 HYOU1 ICOSLG IDNK IFRD1 IFT140 IFTAP IGF2R IKBKB IKZF2 IL16 IL5RA IMPG2 ING1 ING2 ING3 ING5 INPP4A INPP5F INSIG2 INVS IPO5 IQCN IRF7 IRS1 ISCA1 ITFG2 ITGA7 ITGAV ITGB8 JAKMIP2 JAKMIP3 JAM2 JKAMP JMJD4 JPH1 JPT2 KAT6A KAT6B KBTBD11 KCMF1 KCNE1 KCNIP2 KCNIP3 KCNJ14 KCNJ2 KCTD10 KCTD2 KCTD21 KCTD3 KCTD4 KIF27 KIN KLHDC2 KLHL24 KLHL31 KPTN KRIT1 KRT10 L3HYPDH LACTB2 LAMC3 LARP4B LATS2 LBR LCORL LDLRAP1 LEAP2 LEMD3 LEPROTL1 LGR5 LHFPL2 LIFR LIG4 LIPA LMCD1 LMTK3 LNX2 LOC102724023 LPCAT1 LPIN1 LRIF1 LRIG3 LRMDA LRRC1 LRRC59 LRRC61 LRRIQ3 LTBR LTC4S LTV1 LY96 LYG1 LYRM2 LYSMD3 LYST LZTS3 MAEA MAFK MAGI1 MAN1A2 MAN1B1 MAN2A1 MANEA MAP3K13 MAP3K4 MAP7D2 MAPK1IP1L MAPKAPK3 MAPRE3 MARCHF6 MARCHF8 MBD1 MBIP MCMDC2 MDM4 MED20 MED30 METTL13 METTL15 METTL5 MFAP1 MFSD12 MGAM MID2 MIMS1 MINAR1 MISFA MKLN1 MKRN2 MKRN3 MLH1 MNAT1 MPC1 MPLKIP MPND MRM3 MRPL50 MRPL52 MRPS15 MRPS16 MRPS18C MRPS30 MRPS9 MRRF MSANTD1 MSI2 MSL2 MSL3 MSS51 MTCL2 MTDH MTF1 MTFR1 MTM1 MTMR6 MTPN MTRF1 MTX2 MVD MXRA7 MYH15 MYLK MYO3B MYPOP N4BP2L2 NABP1 NACC2 NAPB NAPSA NARS1 NBDY NBEA NBPF11 NCALD NCOA4 NCOA5 NDRG2 NDST3 NDUFAF4 NDUFB6 NDUFC2-KCTD14 NDUFV2 NEK1 NEK4 NETO2 NEU1 NFATC1 NFKB2 NFKBIA NFKBIZ NFXL1 NHLH1 NIBAN2 NIPSNAP2 NKX2-2 NLGN2 NLN NLRC5 NLRX1 NME5 NMT1 NOAZFP NOMO3 NOSIP NPAT NPEPL1 NPIPA8 NPRL2 NPTX2 NPY1R NR1H2 NSL1 NUDCD1 NUFIP1 OARD1 OBSCN OGFRL1 OPLAH OPTN OR7C1 ORAI1 OSTC OTUB1 OTUD6B OXSR1 OXTR P3H3 PABPN1 PALM PAM PANK3 PANK4 PAQR6 PARD6B PARP1 PARP6 PASK PATL1 PBLD PCBP4 PCDH18 PCDHB3 PCDHGA1 PCID2 PCMTD1 PCNP PCTP PDCD10 PDCD6 PDCD6IP PDCL PDGFD PDIA4 PDIA5 PDIA6 PDP2 PDS5A PELI1 PEPD PGBD2 PGRMC2 PHF10 PHF14 PHF21A PHF21B PHF6 PHLDA1 PHYH PIAS1 PIEZO1 PIEZO2 PIGP PIGU PIK3C3 PIKFYVE PITPNA PITPNB PITPNC1 PIWIL2 PIWIL4 PKN2 PLAAT5 PLAGL1 PLAGL2 PLB1 PLEKHA1 PLEKHH3 PLGLB1 PLIN3 PLK1 PLS3 PLXND1 PMS1 PNMA3 PNMA6A PNPLA7 PNPO POC1B POGK POLK POLL POLR1D POM121C POP4 POU2AF3 PPFIBP2 PPHLN1 PPP1CA PPP1R10 PPP1R11 PPP1R1B PPP2R3C PPP3CB PPP4R2 PPP5C PRDM15 PRDM16 PRDM6 PRELID3A PREP PRIM1 PRKAA2 PRKG1 PRKRA PRMT7 PRP4K PRPF40A PRR18 PRR22 PRRC2C PRUNE2 PSEN1 PSMD6 PSME1 PSME3IP1 PSTK PTCD2 PTGDS PTGR3 PTP4A2 PTPN2 PUS7 PWWP3B PYCR3 PYROXD2 PYURF QSOX2 QTRT1 RAB10 RAB3IP RAB4A RAB9A RABIF RAC3 RAD18 RAD9B RAE1 RALBP1 RALGAPA2 RAMP1 RANBP6 RAP1A RAP1GDS1 RAPGEF1 RASGEF1C RBAK-RBAKDN RBM15 RBM18 RBM23 RBM28 RBM3 RBSN RCHY1 RCOR2 RELN REV1 REXO2 RFC3 RFESD RFX3 RFX7 RFXAP RGS9 RHBDD1 RHBDF2 RHCE RHOF RINL RIOK1 RIPPLY2 RMDN2 RMND5A RNF10 RNF113A RNF122 RNF123 RNF130 RNF144A RNF181 RNF207 RNF40 ROCK1 ROCK2 ROGDI RORB RPF1 RPL12 RPL31 RPS27L RPS6KA3 RPS6KA5 RRAS RRP15 RTF1 RTF2 RUNX1 SACS SAMD1 SAMD4B SARS2 SAYSD1 SBNO2 SCAPER SCFD2 SCN11A SDF2L1 SDHAF3 SEC22B SECISBP2L SELENOP SEPTIN4 SEPTIN9 SERINC5 SERPINB8 SERPINB9 SERTAD1 SERTAD4 SF3A1 SF3B2 SFT2D3 SGK3 SGO1 SH3GLB2 SHISA5 SHOC2 SIL1 SIM2 SIRAL1 SIRT4 SKI SKIC2 SLC10A1 SLC15A2 SLC16A2 SLC17A6 SLC22A23 SLC22A5 SLC24A2 SLC25A1 SLC25A19 SLC25A23 SLC25A25 SLC25A27 SLC25A28 SLC25A32 SLC25A36 SLC25A41 SLC29A3 SLC30A6 SLC35F3 SLC36A4 SLC38A9 SLC48A1 SLC49A4 SLC6A9 SMAD9 SMARCAD1 SMC3 SMC5 SMCO4 SMIM10L1 SMIM10L2A SMIM13 SMOX SNRPG SNX16 SNX25 SNX4 SNX9 SORD SOX10 SOX15 SOX30 SP110 SP140 SPACA6 SPAG1 SPART SPATA9 SPDYA SPEF2 SPP1 SPRYD4 SRPK1 SRSF11 SRSF4 SS18 SSBP2 ST7L ST8SIA6 STAU2 STK17B STK25 STK38 STOM STRADA STXBP5 SULT1A2 SURF6 SYNJ2BP-COX16 SYT12 SYT14 TACC1 TAF12 TAF13 TAF4 TATDN1 TAX1BP1 TBC1D5 TBX6 TCAF2 TCAIM TCEANC TCEANC2 TCF7L2 TENM2 TERF2IP TEX30 TFAM TFE3 TGFBR1 TGFBR2 THAP2 THAP3 THG1L THNSL1 THOC3 THRA TIAM2 TIGD2 TIGD4 TIGD7 TIMM22 TIMM44 TIMP3 TKT TMED3 TMED7-TICAM2 TMEM106C TMEM108 TMEM117 TMEM120A TMEM125 TMEM161A TMEM167B TMEM179 TMEM182 TMEM184B TMEM184C TMEM216 TMEM217 TMEM229B TMEM240 TMEM243 TMEM45A TMEM68 TMEM69 TMF1 TMLHE TMT1A TNFRSF19 TNFRSF25 TOB2 TOM1 TOP1 TOP3B TOR3A TOX3 TPD52L1 TPGS2 TPH1 TPM2 TPRKB TRAF1 TRAF3IP3 TRAM2 TRAPPC8 TRIM11 TRIM16 TRIM2 TRIM45 TRIM66 TRMT13 TSEN15 TSEN2 TSGA10 TSLIG2 TSNARE1 TSPAN10 TSPAN3 TSPAN4 TTC3 TTC33 TTYH3 TUT4 TXLNA TXLNG TXNL4B TYW2 TYW3 U2AF2 UCHL5 ULK2 UMAD1 USP35 USP40 UTP3 VCPIP1 VPS37A VSIG10L VTI1A VWF WASHC2A WASHC4 WDFY3 WDR36 WDR45 WDR5 WDR53 WDR5B WDR62 WDR76 WDSUB1 XKR6 XPO6 XRN2 XYLT1 YIPF7 YPEL5 ZBTB11 ZBTB34 ZBTB37 ZBTB41 ZC3H7A ZC3HC1 ZCCHC10 ZCCHC8 ZDHHC11B ZDHHC13 ZDHHC20 ZDHHC3 ZFAND6 ZFAT ZFHX3 ZFP64 ZFYVE27 ZMYND12 ZNF121 ZNF143 ZNF181 ZNF230 ZNF260 ZNF292 ZNF3 ZNF320 ZNF335 ZNF347 ZNF354B ZNF362 ZNF420 ZNF444 ZNF462 ZNF471 ZNF493 ZNF496 ZNF510 ZNF524 ZNF543 ZNF546 ZNF557 ZNF568 ZNF570 ZNF613 ZNF621 ZNF622 ZNF623 ZNF646 ZNF680 ZNF692 ZNF706 ZNF707 ZNF746 ZNF766 ZNF770 ZNF776 ZNF829 ZNF830 ZNF845 ZNF891 ZSCAN16 ZSCAN20 ZSCAN22 ZSWIM9

Column: 41467_2023_37437_MOESM18_ESM.xlsx-f_OPC_geneOverlaps-ADADvsCO_ADADvssAD_TREM2vsCO
Caption: sAD, TREM2, and ADAD groups compared to controls (Supplementary Fig. 5 and Supplementary Datasets **15**)  Supplementary Dataset 15
Genes (13): CAMTA1 CSPG5 DST EHMT2 KIF3A KIF7 LRRC37A3 NLGN3 PTPN13 RASGEF1B SLC26A3 SLC38A2 VPS13C

Column: 41467_2023_37437_MOESM18_ESM.xlsx-f_OPC_geneOverlaps-ADADvsCO_ADADvssAD_APOE
Caption: sAD, TREM2, and ADAD groups compared to controls (Supplementary Fig. 5 and Supplementary Datasets **15**)  Supplementary Dataset 15
Genes (13): BAZ2B CCDC191 COPS3 FNDC4 ITPA MPDU1 NLRP1 NT5C3B NUDT22 PLPP5 RPS6KL1 TMEM138 TOR2A

Column: 41467_2023_37437_MOESM18_ESM.xlsx-f_OPC_geneOverlaps-APOE_TREM2vsCO
Caption: sAD, TREM2, and ADAD groups compared to controls (Supplementary Fig. 5 and Supplementary Datasets **15**)  Supplementary Dataset 15
Genes (7): AEN AP1S2 BGN ELL2 LYST PDPN SHISA9

Column: 41467_2023_37437_MOESM18_ESM.xlsx-f_OPC_geneOverlaps-ADADvssAD_TREM2vsCO
Caption: sAD, TREM2, and ADAD groups compared to controls (Supplementary Fig. 5 and Supplementary Datasets **15**)  Supplementary Dataset 15
Genes (53): ABCC8 AGFG2 AKAP12 ALDH1L1 APIP B4GAT1 BMP8A C16orf95 C1QBP CD81 CLEC16A DIP2C EPN2 ERBIN FBXO31 GNA12 GRIK3 GYPC IGSF3 LMOD1 MAP1LC3B2 MLANA MTSS2 NCOA1 NPAS2 NUAK1 OPCML OSBPL1A P4HA2 PDGFRB PDK1 PIEZO1 PPP2R2B PRKCB PRXL2A RASD1 RETREG1 SEC13 SEC14L2 SH3GL3 SLC29A2 SLC39A11 SORT1 SPARCL1 TAP1 TK2 TMEM132B TVP23A UBE2D2 UNC79 WDR73 XKR4 ZDHHC14

Column: 41467_2023_37437_MOESM18_ESM.xlsx-f_OPC_geneOverlaps-ADADvssAD_sADvsCO
Caption: sAD, TREM2, and ADAD groups compared to controls (Supplementary Fig. 5 and Supplementary Datasets **15**)  Supplementary Dataset 15
Genes (5): ARHGEF6 BMERB1 KDM6A SEPTIN4 ST6GALNAC3

Column: 41467_2023_37437_MOESM18_ESM.xlsx-f_OPC_geneOverlaps-ADADvssAD_APOE
Caption: sAD, TREM2, and ADAD groups compared to controls (Supplementary Fig. 5 and Supplementary Datasets **15**)  Supplementary Dataset 15
Genes (43): AMZ1 B3GNT7 C3orf70 CERS5 CHCHD10 COQ10B CRISPLD2 CTHRC1 CXADR DDR1 DIPK1B FCGRT FMNL2 FMNL3 FNIP2 G6PC3 GAPDH GPM6A HIF3A HYAL2 KDELR1 KLHL4 LSM2 MICOS13 NDUFA8 NME9 PDZD2 PLLP PREB PRKAA1 RELL1 RHOC RPS15 SELENOM SIRT2 TLCD1 TRAPPC4 TUBB2A VPS51 WWOX ZEB2 ZFAND2A ZNF280C

Column: 41467_2023_37437_MOESM18_ESM.xlsx-f_OPC_geneOverlaps-ADADvsCO_TREM2vsCO
Caption: sAD, TREM2, and ADAD groups compared to controls (Supplementary Fig. 5 and Supplementary Datasets **15**)  Supplementary Dataset 15
Genes (5): GALNT10 RPGR RPL3 SPECC1 ZBTB21

Column: 41467_2023_37437_MOESM18_ESM.xlsx-f_OPC_geneOverlaps-ADADvsCO_sADvsCO
Caption: sAD, TREM2, and ADAD groups compared to controls (Supplementary Fig. 5 and Supplementary Datasets **15**)  Supplementary Dataset 15
Genes (7): KDM5D KIAA1958 LOC102724023 RFX8 RPUSD4 TEKT1 WIF1

Column: 41467_2023_37437_MOESM18_ESM.xlsx-f_OPC_geneOverlaps-ADADvsCO_APOE
Caption: sAD, TREM2, and ADAD groups compared to controls (Supplementary Fig. 5 and Supplementary Datasets **15**)  Supplementary Dataset 15
Genes (14): B4GALT3 BCL7B CEND1 F8A1 FAM32A GLRX5 GPX4 MRPS7 NDUFS6 PEX11B SEC11A TBC1D7 VPS28 XRCC6

Column: 41467_2023_37437_MOESM18_ESM.xlsx-f_OPC_geneOverlaps-ADADvsCO_ADADvssAD
Caption: sAD, TREM2, and ADAD groups compared to controls (Supplementary Fig. 5 and Supplementary Datasets **15**)  Supplementary Dataset 15
Genes (631): ABCA3 ABHD18 ABHD2 ABRAXAS1 ACAD9 ACBD3 ACMSD ACOT11 ACOT2 ACOX1 ACP2 ACSBG2 ACSM5 ACTR1B ADA2 ADAT2 ADGRE3 AGAP6 AGBL4 AGBL5 AGO4 AIMP2 AK8 AKAP17A AKAP8 AKR1A1 ALCAM ALG11 ALG3 ALG8 ALKBH2 ALOX12 ANGEL1 ANGPT2 ANK2 ANKFN1 ANKRD12 ANKRD35 ANKRD54 ANKS3 AP4M1 APEX1 APOBEC2 AQP11 ARAF ARAP2 ARF5 ARFGEF2 ARHGEF40 ARHGEF7 ARL16 ARL4D ARMCX6 ARSD ARSG ASB14 ASH2L ASIC2 ASMTL ATAD5 ATF6B ATF7IP ATOSA ATP5PB ATP6V0A2 ATP6V0E2 ATP6V1D ATP8B1 ATP8B2 ATRN B3GALNT2 B3GALT5 B9D1 BBS4 BBX BDH1 BEAN1 BLTP1 BRAP BRAT1 BUD13 C16orf86 C17orf75 C1orf56 CABLES1 CACNG7 CACNG8 CASP7 CC2D2B CCAR2 CCDC24 CCNH CCNJ CCZ1 CCZ1B CDC37 CDKN1B CDR2 CEACAM1 CEP170 CEP290 CEP68 CEP76 CEP97 CFAP100 CFAP251 CFAP52 CFAP92 CFTR CHRD CHRNA6 CIMIP5 CIRBP CKMT1B CKMT2 CMTM5 CNBD2 CNGB3 COL4A3 COL5A2 COL9A2 COPS4 COQ4 COX15 CRLF1 CRLF3 CRTAP CSNK2A1 CST3 CTSO CYP3A43 CYP3A5 CYP46A1 CYSTM1 D2HGDH DCAF15 DCPS DDHD2 DENND10 DENND2A DENND4C DGAT1 DHFR DHRS11 DHX33 DHX57 DNAJA3 DNAJC17 DNAJC30 DND1 DNM3 DNPH1 DOP1B DPH1 DPH6 DRC2 DRC4 DRG1 DSCC1 DTWD2 DUOX1 E4F1 EDIL3 EFHB EFS EHD4 EIF2B2 EIF3K ELP6 EMC3 EMD ENTREP3 ERI2 ESYT2 EXOC7 F8 FADS2 FADS3 FAM168A FAM184B FAM216A FAM234A FANCA FBXL12 FBXO16 FBXO4 FBXO6 FER1L5 FGFR3 FILIP1L FKBP7 FKBP9 FLRT1 FLYWCH1 FLYWCH2 FN1 FNBP4 FSTL4 FUS FUT9 GAB1 GALNT11 GART GCAT GFUS GGT7 GHRL GIPC1 GLB1L2 GLE1 GLMN GNB5 GNPTAB GOLGA8A GOLGA8B GOT1 GPR107 GPR155 GPR161 GREB1 GRK4 GSS GTF2IRD2 GTPBP3 GUSB HAX1 HDHD5 HEATR4 HECTD1 HEXIM2 HEY1 HGSNAT HLCS HMCES HMGN1 HMGN4 HNRNPA3 HNRNPU HOOK2 HP1BP3 HSP90AB1 ICA1L IFT22 IGSF10 IGSF11 IL7 ILK INKA2 INSYN2A INTS10 INTS12 IRF2BP2 ISCU ITM2C KANK1 KCNJ3 KCNQ1 KDM2B KGD4 KHDC1 KIAA0319L KIAA1671 KIF26B KLHDC10 KLHL23 L2HGDH LAPTM4A LDHD LENG9 LETM2 LETMD1 LGI4 LPCAT3 LRRC37A LRRC37A2 LRRC57 LRRC75A LRRFIP1 LRTM1 LTBR LUC7L2 LUZP1 LYG2 MACROH2A2 MAD2L1BP MAK MAN2C1 MANEAL MAP2K1 MAP3K12 MAP4K5 MAPK8IP2 MARCHF1 MARCHF10 MARCHF9 MASP2 MBNL1 MBNL2 MCCC2 MCEE MCM3AP MDC1 MEAK7 MECR METAP1D METTL2A MFHAS1 MFSD11 MKRN2OS MMP17 MMP24 MOGAT1 MOGS MORN4 MPDZ MPPE1 MRAP MRI1 MRM1 MRNIP MRPL32 MRPL33 MRPL57 MRPS21 MRPS25 MRTO4 MSH2 MSI1 MT-ND4L MTA1 MTCH2 MTCP1 MTFMT MTMR1 MYO5C NAGPA NAT9 NBPF12 NCAM2 NDEL1 NDRG3 NDST4 NDUFA5 NDUFB1 NDUFB5 NDUFB9 NDUFS3 NECAP1 NEU4 NFATC2IP NFS1 NIPBL NME3 NOL9 NOSTRIN NPEPL1 NPIPB4 NRG4 NRN1 NT5C NT5C3A NUBP1 NUDT5 NUFIP2 NUP160 NUP42 NUP43 NXPE1 ODC1 ORMDL1 OSBP OSBPL10 OSGEP OVOL2 OXSM P2RX6 P2RY14 P4HTM PAAF1 PACSIN2 PARP14 PBLD PCYOX1L PDC PDCD2 PDCD2L PDS5B PDXDC1 PDZD9 PGAP2 PGCKA1 PHACTR1 PHACTR4 PHF3 PHF7 PHKG1 PIAS4 PIGB PIGH PIGL PIGZ PIH1D1 PINX1 PIP5K1A PISD PKP4 PLCG2 PLD2 PLEKHJ1 PMM1 PNISR PNMA3 POLE2 POLM POLR1C POMZP3 PPARGC1B PPIL2 PPIL3 PPP1R13B PPP1R35 PRELP PRKAG1 PRKRIP1 PRPF40B PRRT3 PRSS48 PSMA3 PSMA5 PSMC1 PSMD5 PTGES2 PTOV1 PTRH1 PZP QKI QRICH1 QTRT1 QTRT2 RAB5IF RAB6A RABEPK RANGAP1 RAP1GAP RAPGEFL1 RASGEF1C RBKS RBM3 RBM4 RDH11 RDH13 RFLNA RHBDF1 RHBDL2 RHOT2 RIC3 RINT1 RMND1 RNF111 RNF112 RNF212B RNF214 RPA3 RPAIN RRAS2 RSAD2 RTCA RUSF1 RXYLT1 RYBP SAP130 SCAMP4 SCART1 SECISBP2 SEM1 SFXN2 SFXN4 SHF SKIDA1 SLC15A4 SLC23A2 SLC25A15 SLC25A25 SLC26A5 SLC30A5 SLC35D4 SLC37A3 SLC37A4 SLC39A7 SLC3A1 SLC5A9 SLC7A6 SLC9A3 SLC9A9 SLC9B1 SLCO5A1 SMIM3 SNX21 SNX32 SOX11 SPACA9 SPATA21 SPDYE16 SPDYE2 SPDYE3 SPDYE5 SPG7 SPIN2B SPINT2 SPPL2B SPRTN SPRY4 SPSB3 SPSB4 SRPX2 SRSF12 SSR2 ST6GALNAC4 STAG3 STK32C STT3A STX19 SULT1A1 SYT2 TAF15 TARBP1 TBC1D5 TCF12 TCF4 TCF7 TCP11L1 TECPR1 TFRC THEM6 TIAM2 TIMCC TIMM17A TIMP3 TLCD3A TLCD5 TMEM126A TMEM145 TMEM175 TMEM185A TMEM208 TMEM231 TMEM259 TMEM266 TMEM41A TMEM8B TMEM9B TMUB2 TNRC6A TOM1L1 TOP3A TOR1B TOR3A TP53I3 TPCN1 TPP1 TRIM62 TRIM9 TRMT10B TRMT61B TRNT1 TSBP1 TSEN54 TSLIG3C TTLL6 TTYH1 TUBGCP4 TVP23B TXNDC15 TXNRD3 TYW1 UBE2Q2 UBIAD1 UPF3A UPF3B UROD USF1 USHBP1 USO1 USP43 USP47 USP50 VDAC3 VSIG10 VWC2L WDR12 WDR93 WTIP XYLT2 ZBTB48 ZBTB8A ZC2HC1C ZCCHC10 ZFHX3 ZFYVE9 ZNF211 ZNF213 ZNF256 ZNF276 ZNF365 ZNF426 ZNF487 ZNF496 ZNF540 ZNF552 ZNF554 ZNF578 ZNF584 ZNF598 ZNF638 ZNF641 ZNF658 ZNF682 ZNF699 ZNF7 ZNF706 ZNF707 ZNF749 ZNF786 ZNF789 ZNF814 ZNF821 ZPBP ZSCAN1 ZSCAN5A ZSWIM4 ZZEF1

Column: 41467_2023_37437_MOESM18_ESM.xlsx-f_OPC_geneOverlaps-TREM2vsCO
Caption: sAD, TREM2, and ADAD groups compared to controls (Supplementary Fig. 5 and Supplementary Datasets **15**)  Supplementary Dataset 15
Genes (210): ABCC3 ACOX3 AEBP1 AFF4 AFG3L2 AGT AIG1 ANKAR ANKRD36C ANKS1B ANO3 APBA2 APOL2 ARHGEF28 ARL6IP5 ATF3 ATP10A ATP10B ATP1B3 ATP6V0B ATXN7L3B AZGP1 BAIAP2 BCAT2 BCL2L1 BCL6 BEND6 BRD1 BRD4 C1orf198 C2CD2 CACNA1E CAMK2D CAPN2 CASTOR2 CAV1 CAV2 CBFB CCDC47 CCNQ CD58 CEP112 CHI3L1 CIT CLU CNMD COG2 COL18A1 CSMD2 CSRNP1 DHX16 DISC1 DLEU7 DLG5 DNAJC5 DNER DSCAM DTNB ECE1 ENO2 FADS1 FAM107A FANCC FBXO2 FCHSD2 FNDC3A GABRB2 GABRG3 GADD45B GALNS GBP2 GCDH GID4 GTF2IRD1 HCN3 HELZ2 HERC2 HMGXB3 ING5 INHBA ITGA10 ITPKB KATNIP KCNH8 KCNJ11 KCNJ9 KDM2A KIF5C KLF13 LDHA LPP MAD1L1 MAGI1 MAP2K3 MAP7D1 MARCHF3 MFSD2A MICALL2 MID2 MKLN1 MLIP MT1M MTDH MTHFD2 MYOT NAALADL2 NAPEPLD NASP NAV1 NCALD NCDN NCKIPSD NDUFAB1 NFIC NIBAN2 PAK2 PARVB PCDHB12 PDE4D PFKFB3 PFKP PIP4K2A PITPNC1 PITPNM2 PLEKHA5 PLIN3 PLPPR1 PMEPA1 POR PPARA PPIB PPP1R3B PREX1 PRRC2B PSMB3 PTH1R PTPRD PVR PYGB QSOX2 RANBP6 RARRES2 RASGEF1A RBFOX1 RCAN2 RCN1 RGS4 RHOU ROM1 RPS27 RPTOR RRP36 RTN1 SCD5 SCG2 SCN1A SEMA7A SERPINF2 SETD2 SEZ6L SGK3 SHROOM4 SLA SLC16A1 SLC1A3 SLC22A23 SLC24A2 SLC35D2 SLC47A2 SLC6A12 SLC6A6 SLC8B1 SNED1 SOCS4 SORBS1 SPAG1 SPATA12 SPATA31H1 SPC25 SPOCK1 SRPX SSR4 STAT6 STK32B STYXL1 SUSD4 SYNM TAFA2 TEP1 TIAM1 TMCC3 TPGS1 TRAP1 TRIM73 TSC22D1 TTBK1 UNC5A USP34 UST VARS1 VDAC1 WDFY3 ZBTB16 ZBTB46 ZMAT1 ZMAT4 ZNF217 ZNF35 ZNF696 ZNF708

Column: 41467_2023_37437_MOESM18_ESM.xlsx-f_OPC_geneOverlaps-sADvsCO
Caption: sAD, TREM2, and ADAD groups compared to controls (Supplementary Fig. 5 and Supplementary Datasets **15**)  Supplementary Dataset 15
Genes (6): CHAF1A FOXO1 HMGA2 NEURL1 SLC2A4RG TMEM106A

Column: 41467_2023_37437_MOESM18_ESM.xlsx-f_OPC_geneOverlaps-APOE
Caption: sAD, TREM2, and ADAD groups compared to controls (Supplementary Fig. 5 and Supplementary Datasets **15**)  Supplementary Dataset 15
Genes (327): ABHD17A ACTG1 ADAMTS1 ADAMTS9 ADGRA1 AEBP2 AKR7A2 ALG1 ALKBH7 ANKRD49 ANXA5 AP2S1 APEH APH1A APOO APP ARF1 ARFGAP2 ARHGDIA ARL4C ARPC5L ATMIN ATN1 ATOX1 ATP5IF1 ATP5MC2 ATP5MJ ATP6V1F BAX BCAP29 BCAP31 BCAS2 BCAS3 BCAT1 BEX5 BIRC6 BNIP2 BRD3OS BRK1 BSG C19orf53 C1GALT1C1 C1orf122 C1orf35 CALU CANT1 CAP1 CBLL1 CBX3 CCDC85B CCDC97 CCNB1IP1 CCND1 CCND2 CCND3 CDC42SE1 CEBPB CFL1 CHCHD1 CHMP7 CISD1 CISD2 CLTB CMTM6 CNOT11 CNTN1 COASY COL15A1 COMMD6 COMMD9 COPE COX5B COX7C CRELD2 CTC1 CTDP1 CTU1 CYCS DBI DDT DDX39A DERL2 DNAJB11 DNAJC8 DPM2 DPY19L1 DRAP1 DYNLRB1 ECHS1 EI24 EID2 EIF4A1 EIF4H EIF5A ENOPH1 EOGT EPC2 ETNK2 F12 FABP5 FAHD1 FAM174C FAM221A FAM50B FEM1C FIS1 FJX1 FLOT1 FRS3 GADD45GIP1 GALNT7 GHITM GLCE GNAI2 GNB2 GOLGA5 GOLGA7 GPAA1 GSTK1 H2AX HARS1 HNRNPA0 HNRNPH2 HSD17B10 IER5L IK IL1RAP INTS15 ISCA2 ISG15 ITGA4 JOSD2 JPT1 JTB JUN KANK4 KBTBD6 KCNIP4 KCTD8 KIF1B KIRREL1 KPNA2 KXD1 LAMTOR4 LAPTM4B LIPE LRATD1 LRFN4 LRRC8B LSM10 LSM12 LSM4 LSM7 LUZP2 LYRM4 LZTS2 MAD2L2 MAGEF1 MAP2K2 MAPRE3 MCRIP1 MFAP3 MIEN1 MMP16 MOB4 MORF4L1 MPC2 MRPL47 MRPS34 MSI2 MYG1 MYRIP NALF2 NCAPH2 NCBP2AS2 NDUFA6 NDUFAF3 NDUFB10 NECTIN1 NHERF1 NIP7 NOLC1 NT5DC2 NTMT1 OLA1 OXLD1 PAFAH1B3 PARK7 PCDH11X PCDH17 PDAP1 PDK2 PEG10 PFKL PFN1 PGAP4 PGLS PHPT1 PI4KB PIGV PIN1 PKN1 PLAA PMP2 PNPLA6 PNRC2 POLR2J POLR2K POMGNT2 POP4 POP7 PPM1B PPP1CA PPP4C PPP6C PRAF2 PRDX5 PRMT6 PRRX1 PSMA4 PTMA PTPRZ1 RAB3C RAD23A RAP1A RBP1 RERE RFK RHBDD2 RHBDD3 RHOB RNF167 RNF180 RPL10A RPL23 RPL32 RPL4 RPL5 RPL7A RPS14 RPS15A RPS2 RPS6 RPS9 RTL8C RTN4RL2 RUBCNL S100A13 SAE1 SALL1 SBDS SCAF1 SCAMP3 SCAND1 SCN7A SDHAF1 SELENOV SEMA5A SERF2 SERPINB8 SF3B5 SH3BGRL3 SIRT6 SLC25A18 SLC25A6 SLC35A4 SLC39A1 SMARCD1 SMG7 SMIM29 SMOC1 SNRPD2 SNU13 SON SOX6 SPNS1 SSBP4 SSR3 SSRP1 STUB1 SYNE1 SZRD1 TCEAL5 TFDP2 THAP12 TIMM13 TMA16 TMBIM6 TMEM108 TMEM177 TMEM222 TMEM237 TMEM54 TP53 TPI1 TRAPPC3 TRIAP1 TRIM35 TRIM44 TRIM47 TRMT112 TSHZ2 TUBA1A TUBB TUBB2B TUBB4B TXNDC12 U2AF2 UBE2M UBXN1 UCK1 UHRF2 UQCC2 UQCC4 UQCRQ UTP3 VAMP5 VBP1 VCP VPS25 VWA1 ZEB1 ZHX2 ZNF154 ZNF469 ZSWIM6 ZW10
